Paper: PMC13515866
Source: Rummagene, which extracts columns of genes from supplementary tables. Genes are given as human symbols even where the study used another organism, and not in the table's order.

Column: v1.xml-Table_2-Unnamed_2
Genes (17): ACBD4, CCR10, CDC73, CYGB, INO80E, KL, MNT, NOL4L, PCDHA5, PGPEP1, RAB20, SLC9A8, SNX21, SNX8, USP36, USP6, ZIC4

Column: v1.xml-Table_2-Unnamed_4
Genes (19): CLCN5, DLD, EIF3K, GOLGA6D, GPSM2, KLF17, METTL14, NFYB, OR5M3, PPP1R3A, RCC1L, RPS10, SLC25A42, TAS2R13, TEAD1, ZFYVE9, ZNF275, ZNF285, ZNF80
